Paper: PMC10300323
Gene lists read by software from the paper's tables and supplementary files (Rummagene). Names were converted to human gene symbols, whatever the organism studied; row order is not kept.

Column: mmc1.docx-0-Supplementary_Table_1_Primer_sequences
Caption: Multimedia component 1
Genes (5): GLI1, PTCH1, SHH, SMO, ZSCAN18
